Paper: PMC9076540
Source: Rummagene, which extracts columns of genes from supplementary tables. Genes are given as human symbols even where the study used another organism, and not in the table's order.

Column: 41388_2022_Article_2294.nxml--Target_1
Caption: and significance of effect on neurite-like process outgrowth (p-value) can be found in Table **1**  List of KIs included in the screening, their respective molecular targets and p-value of average length of neurite-like process per cellCDK1/2Chk1c-MycPLK1RACBCR-ABLBTKFAKFGFR1SRCJNK1/2/4MEK1/2p38 MAPKC-RAFRAFJAK2JAK2, FLT3PIM1LRRK2PFKFB3CaMKII
Genes (13): ABL1, AKT1, BTK, FGFR1, JAK2, LRRK2, MYC, PFKFB3, PIM1, PLK1, PTK2, SRC, ZHX2
